Paper: PMC7274944
Gene lists read by software from the paper's tables and supplementary files (Rummagene). Names were converted to human gene symbols, whatever the organism studied; row order is not kept.

Column: 41435_2020_97_MOESM1_ESM.xlsx-IgM_Z_scores_top_35-Name
Caption: HuProt supplemental data
Genes (30): ACAP2 BEGAIN DAB2 EAF1 EEF2K EPN1 FAM120B FAM131C HSPA1L HSPA6 HSPA8 IST1 KCNAB2 LETM1 LRRFIP1 MAPK11 MAPK1IP1L OLA1 PPA1 QDPR SH3BP1 SNAP91 SORBS1 SRSF7 SSBP2 SSBP3 SSBP4 TFG TMEM44 TSNAXIP1

Column: 41435_2020_97_MOESM1_ESM.xlsx-IgM_Z_scores_higher_at_28_wks-Name
Caption: HuProt supplemental data
Genes (17): BEGAIN EAF1 EEF2K EPN1 FAM131C HSPA1L HSPA6 IST1 LETM1 LRRFIP1 OLA1 SH3BP1 SSBP2 SSBP3 SSBP4 TMEM44 TSNAXIP1

Column: 41435_2020_97_MOESM1_ESM.xlsx-IgM_Z_scores_congenics_down-Name
Caption: HuProt supplemental data
Genes (13): EAF1 EEF2K FAM131C HSPA1L HSPA6 IST1 LETM1 LRRFIP1 OLA1 SH3BP1 SSBP3 SSBP4 TSNAXIP1

Column: 41435_2020_97_MOESM1_ESM.xlsx-IgG_Z_scores_top_35-Name
Caption: HuProt supplemental data
Genes (34): ACOX1 CCDC97 DAB2 EAF1 EEF2K ENTR1 EPB41 EPN1 FABP4 FABP5 FAM120B FAM131C GAPDHS HSPA1A HSPA1L HSPA6 HSPA8 INTS11 IST1 KCNAB2 KIZ LETM1 LRRFIP1 MAPK1IP1L MDP1 MGRN1 MTUS1 OLA1 SLC7A6OS SRSF7 SSBP2 TFG TMEM44 ZNF358

Column: 41435_2020_97_MOESM1_ESM.xlsx-IgG_Z_scores_higher_at_28_wks-Name
Caption: HuProt supplemental data
Genes (30): ACOX1 CCDC97 DAB2 EAF1 ENTR1 EPB41 EPN1 FABP4 FABP5 FAM131C GAPDHS HSPA1A HSPA1L HSPA6 HSPA8 INTS11 IST1 KIZ LETM1 LRRFIP1 MDP1 MGRN1 MTUS1 OLA1 SLC7A6OS SRSF7 SSBP2 TFG TMEM44 ZNF358

Column: 41435_2020_97_MOESM1_ESM.xlsx-IgG_Z_scores_congenics_down-Name
Caption: HuProt supplemental data
Genes (18): ACOX1 CCDC97 EAF1 EPN1 FABP4 FAM131C GAPDHS HSPA1A HSPA1L HSPA6 HSPA8 INTS11 KIZ LETM1 LRRFIP1 MGRN1 SLC7A6OS ZNF358

Column: 41435_2020_97_MOESM1_ESM.xlsx-IgM_IgG_concordance-Unnamed_0; 41435_2020_Article_97.nxml--Name
Caption: HuProt supplemental data
Genes (6): EAF1 FAM131C HSPA1L HSPA6 LETM1 LRRFIP1
